Paper: PMC8944768
Source: Rummagene, which extracts columns of genes from supplementary tables. Genes are given as human symbols even where the study used another organism, and not in the table's order.

Column: antibiotics-11-00307.nxml--Node
Caption: B treatment were PLK1 (48), CDC20 (46), CCNA2 (42), BUB1 (40) and BUB1B (37) (**Table 3**)  Top 10 perturbed hub genes identified by protein-protein interaction networkPLK1CDC20CCNA2BUB1BUB1BAURKBNDC80KIF11CENPECDCA8
Genes (10): BUB1B AURKB CENPE KIF11 BUB1 PLK1 CDCA8 CCNA2 NDC80 CDC20
